Paper: PMC7387487
Source: Rummagene, which extracts columns of genes from supplementary tables. Genes are given as human symbols even where the study used another organism, and not in the table's order.

Column: 41598_2020_Article_69074.nxml--Gene
Caption: somatic mutations in eight tumors, and one cranial meningioma had five somatic mutations (Table **3**)  Somatic mutations in meningiomasPRDM9CYP11A1PIBF1PPEF2ENTPD4ADCY9OLFML2APRDX3IL17REOBSCNUNC80ZFHX4PHRF1ZC3H12BH2AFVDNAJC13DNAH8SCN2A
Genes (18): ENTPD4, UNC80, PRDM9, PIBF1, OLFML2A, SCN2A, ADCY9, ZFHX4, DNAJC13, ZC3H12B, H2AZ2, PHRF1, IL17RE, DNAH8, CYP11A1, OBSCN, PRDX3, PPEF2
